Paper: PMC8824430
Source: Rummagene, which extracts columns of genes from supplementary tables. Genes are given as human symbols even where the study used another organism, and not in the table's order.

Column: am1c10618_si_003.xlsx-Citrate_vs_Phospholipid-Unnamed_2
Caption: am1c10618_si_003.xlsx
Genes (11): F5, CFH, CLU, PROC, TUBA4A, HBB, APOA4, KNG1, APOA1, CAP1, THBS1

Column: am1c10618_si_003.xlsx-SiO2_vs_Phospholipid-Unnamed_2
Caption: am1c10618_si_003.xlsx
Genes (48): C4A, PROC, SERPINA5, LDHA, F10, FGA, OLFML3, KNG1, SERPINF1, GAPDH, KLKB1, EEF2, ILK, PLG, F12, HSPA8, CORO1A, HABP2, F11, TUBA4A, HSPA1A, CFH, MAPRE2, CAP1, PGK1, HRG, A2M, CPN1, PGM1, CDC42, THBS1, PEBP1, GSTA2, GSTA1, PROS1, ENO1, FERMT3, IGFBP2, APOA4, VASP, ITIH4, GSN, F9, IGFBP4, TAGLN2, CPB2, SERPINF2, FGB
